Paper: PMC11129367
Source: Rummagene, which extracts columns of genes from supplementary tables. Genes are given as human symbols even where the study used another organism, and not in the table's order.

Column: 12885_2024_12399_MOESM9_ESM.xlsx-Sheet_1-TF
Genes (1609): ADNP ADNP2 AEBP1 AEBP2 AHCTF1 AHDC1 AHR AHRR AIRE AKAP8 AKAP8L AKNA ALX1 ALX3 ALX4 ANHX ANKZF1 AR ARGFX ARHGAP35 ARID2 ARID3A ARID3B ARID3C ARID5A ARID5B ARNT ARNT2 ARX ASCL1 ASCL2 ASCL3 ASCL4 ASCL5 ASH1L ATF1 ATF2 ATF3 ATF4 ATF5 ATF6 ATF6B ATF7 ATMIN ATOH1 ATOH7 ATOH8 BACH1 BACH2 BARHL1 BARHL2 BARX1 BARX2 BATF BATF2 BATF3 BAZ2A BAZ2B BBX BCL11A BCL11B BCL6 BCL6B BHLHA15 BHLHA9 BHLHE22 BHLHE23 BHLHE40 BHLHE41 BMAL1 BMAL2 BNC1 BNC2 BPTF BRF2 BSX CAMTA1 CAMTA2 CARF CASZ1 CBLL2 CBX2 CC2D1A CCDC17 CDC5L CDX1 CDX2 CDX4 CEBPA CEBPB CEBPD CEBPE CEBPG CEBPZ CENPA CENPB CENPS CENPT CENPX CGGBP1 CHAMP1 CHCHD3 CIC CLOCK CPEB1 CPXCR1 CREB1 CREB3 CREB3L1 CREB3L2 CREB3L3 CREB3L4 CREB5 CREBL2 CREBZF CREM CRX CSRNP1 CSRNP2 CSRNP3 CTCF CTCFL CUX1 CUX2 CXXC1 CXXC4 CXXC5 DACH1 DACH2 DBP DBX1 DBX2 DDIT3 DEAF1 DLX1 DLX2 DLX3 DLX4 DLX5 DLX6 DMBX1 DMRT1 DMRT2 DMRT3 DMRTA1 DMRTA2 DMRTB1 DMRTC2 DMTF1 DNMT1 DNTTIP1 DOT1L DPF1 DPF3 DPRX DR1 DRAP1 DRGX DUX4 DUXA DZIP1 E2F1 E2F2 E2F3 E2F4 E2F5 E2F6 E2F7 E2F8 E4F1 EBF1 EBF2 EBF3 EBF4 EEA1 EGR1 EGR2 EGR3 EGR4 EHF ELF1 ELF2 ELF3 ELF4 ELF5 ELK1 ELK3 ELK4 EMX1 EMX2 EN1 EN2 EOMES EPAS1 ERF ERG ESR1 ESR2 ESRRA ESRRB ESRRG ESX1 ETS1 ETS2 ETV1 ETV2 ETV3 ETV3L ETV4 ETV5 ETV6 ETV7 EVX1 EVX2 FAM170A FBXL19 FERD3L FEV FEZF1 FEZF2 FIGLA FIZ1 FLI1 FLYWCH1 FOS FOSB FOSL1 FOSL2 FOXA1 FOXA2 FOXA3 FOXB1 FOXB2 FOXC1 FOXC2 FOXD1 FOXD2 FOXD3 FOXD4 FOXD4L1 FOXD4L3 FOXD4L4 FOXD4L5 FOXD4L6 FOXE1 FOXE3 FOXF1 FOXF2 FOXG1 FOXH1 FOXI1 FOXI2 FOXI3 FOXJ1 FOXJ2 FOXJ3 FOXK1 FOXK2 FOXL1 FOXL2 FOXM1 FOXN1 FOXN2 FOXN3 FOXN4 FOXO1 FOXO3 FOXO4 FOXO6 FOXP1 FOXP2 FOXP3 FOXP4 FOXQ1 FOXR1 FOXR2 FOXS1 GABPA GATA1 GATA2 GATA3 GATA4 GATA5 GATA6 GATAD2A GATAD2B GBX1 GBX2 GCM1 GCM2 GFI1 GFI1B GLI1 GLI2 GLI3 GLI4 GLIS1 GLIS2 GLIS3 GLMP GLYR1 GMEB1 GMEB2 GPBP1 GPBP1L1 GRHL1 GRHL2 GRHL3 GSC GSC2 GSX1 GSX2 GTF2B GTF2I GTF2IRD1 GTF2IRD2 GTF2IRD2B GTF3A GZF1 HAND1 HAND2 HBP1 HDX HELT HES1 HES2 HES3 HES4 HES5 HES6 HES7 HESX1 HEY1 HEY2 HEYL HHEX HIC1 HIC2 HIF1A HIF3A HINFP HIVEP1 HIVEP2 HIVEP3 HLF HLX HMBOX1 HMG20A HMG20B HMGA1 HMGA2 HMGN3 HMX1 HMX2 HMX3 HNF1A HNF1B HNF4A HNF4G HOMEZ HOXA1 HOXA10 HOXA11 HOXA13 HOXA2 HOXA3 HOXA4 HOXA5 HOXA6 HOXA7 HOXA9 HOXB1 HOXB13 HOXB2 HOXB3 HOXB4 HOXB5 HOXB6 HOXB7 HOXB8 HOXB9 HOXC10 HOXC11 HOXC12 HOXC13 HOXC4 HOXC5 HOXC6 HOXC8 HOXC9 HOXD1 HOXD10 HOXD11 HOXD12 HOXD13 HOXD3 HOXD4 HOXD8 HOXD9 HSF1 HSF2 HSF4 HSF5 HSFX1 HSFX2 HSFY1 HSFY2 IKZF1 IKZF2 IKZF3 IKZF4 IKZF5 INSM1 INSM2 IRF1 IRF2 IRF3 IRF4 IRF5 IRF6 IRF7 IRF8 IRF9 IRX1 IRX2 IRX3 IRX4 IRX5 IRX6 ISL1 ISL2 ISX JAZF1 JDP2 JRK JRKL JUN JUNB JUND KAT7 KCMF1 KCNIP3 KDM2A KDM2B KDM5B KIN KLF1 KLF10 KLF11 KLF12 KLF13 KLF14 KLF15 KLF16 KLF17 KLF2 KLF3 KLF4 KLF5 KLF6 KLF7 KLF8 KLF9 KMT2A KMT2B L3MBTL1 L3MBTL3 L3MBTL4 LBX1 LBX2 LCOR LCORL LEF1 LEUTX LHX1 LHX2 LHX3 LHX4 LHX5 LHX6 LHX8 LHX9 LIN28A LIN28B LIN54 LMX1A LMX1B LTF LYL1 MAF MAFA MAFB MAFF MAFG MAFK MAX MAZ MBD1 MBD2 MBD3 MBD4 MBD6 MBNL2 MECOM MECP2 MEF2A MEF2B MEF2C MEF2D MEIS1 MEIS2 MEIS3 MEOX1 MEOX2 MESP1 MESP2 MGA MITF MIXL1 MKX MLX MLXIP MLXIPL MNT MNX1 MSANTD1 MSANTD3 MSANTD4 MSC MSGN1 MSX1 MSX2 MTERF1 MTERF2 MTERF3 MTERF4 MTF1 MTF2 MXD1 MXD3 MXD4 MXI1 MYB MYBL1 MYBL2 MYC MYCL MYCN MYF5 MYF6 MYNN MYOD1 MYOG MYPOP MYRF MYRFL MYSM1 MYT1 MYT1L MZF1 NACC2 NAIF1 NANOG NANOGNB NANOGP8 NCOA1 NCOA2 NCOA3 NEUROD1 NEUROD2 NEUROD4 NEUROD6 NEUROG1 NEUROG2 NEUROG3 NFAT5 NFATC1 NFATC2 NFATC3 NFATC4 NFE2 NFE2L1 NFE2L2 NFE2L3 NFIA NFIB NFIC NFIL3 NFIX NFKB1 NFKB2 NFX1 NFXL1 NFYA NFYB NFYC NHLH1 NHLH2 NKRF NME2 NOBOX NOTO NPAS1 NPAS2 NPAS3 NPAS4 NR0B1 NR1D1 NR1D2 NR1H2 NR1H3 NR1H4 NR1I2 NR1I3 NR2C1 NR2C2 NR2E1 NR2E3 NR2F1 NR2F2 NR2F6 NR3C1 NR3C2 NR4A1 NR4A2 NR4A3 NR5A1 NR5A2 NR6A1 NRF1 NRL OLIG1 OLIG2 OLIG3 ONECUT1 ONECUT2 ONECUT3 OSR1 OSR2 OTP OTX1 OTX2 OVOL1 OVOL2 OVOL3 PA2G4 PATZ1 PAX1 PAX2 PAX3 PAX4 PAX5 PAX6 PAX7 PAX8 PAX9 PBX1 PBX2 PBX3 PBX4 PCGF2 PCGF6 PDX1 PEG3 PGR PHF1 PHF20 PHF21A PHOX2A PHOX2B PIN1 PITX1 PITX2 PITX3 PKNOX1 PKNOX2 PLAG1 PLAGL1 PLAGL2 PLSCR1 POGK POU1F1 POU2AF1 POU2F1 POU2F2 POU2F3 POU3F1 POU3F2 POU3F3 POU3F4 POU4F1 POU4F2 POU4F3 POU5F1 POU5F1B POU5F2 POU6F1 POU6F2 PPARA PPARD PPARG PRDM1 PRDM10 PRDM12 PRDM13 PRDM14 PRDM15 PRDM16 PRDM2 PRDM4 PRDM5 PRDM6 PRDM8 PRDM9 PREB PRMT3 PROP1 PROX1 PROX2 PRR12 PRRX1 PRRX2 PTF1A PURA PURB PURG RAG1 RARA RARB RARG RAX RAX2 RBAK RBCK1 RBPJ RBPJL RBSN REL RELA RELB REPIN1 REST REXO4 RFX1 RFX2 RFX3 RFX4 RFX5 RFX6 RFX7 RFX8 RHOXF1 RHOXF2 RHOXF2B RLF RORA RORB RORC RREB1 RUNX1 RUNX2 RUNX3 RXRA RXRB RXRG SAFB SAFB2 SALL1 SALL2 SALL3 SALL4 SATB1 SATB2 SCAND3 SCMH1 SCML4 SCRT1 SCRT2 SCX SEBOX SETBP1 SETDB1 SETDB2 SGSM2 SHOX SHOX2 SIM1 SIM2 SIX1 SIX2 SIX3 SIX4 SIX5 SIX6 SKI SKIL SKOR1 SKOR2 SLC2A4RG SMAD1 SMAD3 SMAD4 SMAD5 SMAD9 SMYD3 SNAI1 SNAI2 SNAI3 SNAPC2 SNAPC4 SNAPC5 SOHLH1 SOHLH2 SON SOX1 SOX10 SOX11 SOX12 SOX13 SOX14 SOX15 SOX17 SOX18 SOX2 SOX21 SOX3 SOX30 SOX4 SOX5 SOX6 SOX7 SOX8 SOX9 SP1 SP100 SP110 SP140 SP140L SP2 SP3 SP4 SP5 SP6 SP7 SP8 SP9 SPDEF SPEN SPI1 SPIB SPIC SPZ1 SRCAP SREBF1 SREBF2 SRF SRY ST18 STAT1 STAT2 STAT3 STAT4 STAT5A STAT5B STAT6 TAL1 TAL2 TBP TBPL1 TBPL2 TBR1 TBX1 TBX10 TBX15 TBX18 TBX19 TBX2 TBX20 TBX21 TBX22 TBX3 TBX4 TBX5 TBX6 TBXT TCF12 TCF15 TCF20 TCF21 TCF23 TCF24 TCF3 TCF4 TCF7 TCF7L1 TCF7L2 TCFL5 TEAD1 TEAD2 TEAD3 TEAD4 TEF TERB1 TERF1 TERF2 TET1 TET2 TET3 TFAP2A TFAP2B TFAP2C TFAP2D TFAP2E TFAP4 TFCP2 TFCP2L1 TFDP1 TFDP2 TFDP3 TFE3 TFEB TFEC TGIF1 TGIF2 TGIF2LX TGIF2LY THAP1 THAP10 THAP11 THAP12 THAP2 THAP3 THAP4 THAP5 THAP6 THAP7 THAP8 THAP9 THRA THRB THYN1 TIGD1 TIGD2 TIGD3 TIGD4 TIGD5 TIGD6 TIGD7 TLX1 TLX2 TLX3 TMF1 TOPORS TP53 TP63 TP73 TPRX1 TRAFD1 TRERF1 TRPS1 TSC22D1 TSHZ1 TSHZ2 TSHZ3 TTF1 TWIST1 TWIST2 UBP1 UNCX USF1 USF2 USF3 VAX1 VAX2 VDR VENTX VEZF1 VSX1 VSX2 WIZ WT1 XBP1 XPA YBX1 YBX2 YBX3 YY1 YY2 ZBED1 ZBED11 ZBED2 ZBED3 ZBED4 ZBED5 ZBED6 ZBTB1 ZBTB10 ZBTB11 ZBTB12 ZBTB14 ZBTB16 ZBTB17 ZBTB18 ZBTB2 ZBTB20 ZBTB21 ZBTB22 ZBTB24 ZBTB25 ZBTB26 ZBTB3 ZBTB32 ZBTB33 ZBTB34 ZBTB35 ZBTB37 ZBTB38 ZBTB39 ZBTB4 ZBTB40 ZBTB41 ZBTB42 ZBTB43 ZBTB44 ZBTB45 ZBTB46 ZBTB47 ZBTB48 ZBTB49 ZBTB5 ZBTB6 ZBTB7A ZBTB7B ZBTB7C ZBTB8A ZBTB8B ZBTB9 ZC3H8 ZEB1 ZEB2 ZFAT ZFHX2 ZFHX3 ZFHX4 ZFP1 ZFP14 ZFP2 ZFP28 ZFP3 ZFP30 ZFP37 ZFP41 ZFP42 ZFP57 ZFP62 ZFP64 ZFP69 ZFP69B ZFP82 ZFP90 ZFP91 ZFP92 ZFPM1 ZFPM2 ZFX ZFY ZGLP1 ZGPAT ZHX1 ZHX2 ZHX3 ZIC1 ZIC2 ZIC3 ZIC4 ZIC5 ZIK1 ZIM2 ZIM3 ZKSCAN1 ZKSCAN2 ZKSCAN3 ZKSCAN4 ZKSCAN5 ZKSCAN7 ZKSCAN8 ZMAT1 ZMAT4 ZNF10 ZNF100 ZNF101 ZNF107 ZNF112 ZNF114 ZNF117 ZNF12 ZNF121 ZNF124 ZNF132 ZNF133 ZNF134 ZNF135 ZNF136 ZNF138 ZNF14 ZNF140 ZNF141 ZNF142 ZNF143 ZNF146 ZNF148 ZNF154 ZNF155 ZNF157 ZNF16 ZNF160 ZNF165 ZNF169 ZNF17 ZNF174 ZNF175 ZNF177 ZNF18 ZNF180 ZNF181 ZNF182 ZNF184 ZNF189 ZNF19 ZNF195 ZNF197 ZNF2 ZNF20 ZNF200 ZNF202 ZNF205 ZNF207 ZNF208 ZNF211 ZNF212 ZNF213 ZNF214 ZNF215 ZNF217 ZNF219 ZNF22 ZNF221 ZNF222 ZNF223 ZNF224 ZNF225 ZNF226 ZNF227 ZNF229 ZNF23 ZNF230 ZNF232 ZNF233 ZNF234 ZNF235 ZNF236 ZNF239 ZNF24 ZNF248 ZNF25 ZNF250 ZNF251 ZNF253 ZNF254 ZNF256 ZNF257 ZNF26 ZNF260 ZNF263 ZNF264 ZNF266 ZNF267 ZNF268 ZNF273 ZNF274 ZNF275 ZNF276 ZNF277 ZNF28 ZNF280A ZNF280B ZNF280C ZNF280D ZNF281 ZNF282 ZNF283 ZNF284 ZNF285 ZNF286A ZNF287 ZNF292 ZNF296 ZNF3 ZNF30 ZNF300 ZNF302 ZNF304 ZNF311 ZNF316 ZNF317 ZNF318 ZNF319 ZNF32 ZNF320 ZNF322 ZNF324 ZNF324B ZNF326 ZNF329 ZNF331 ZNF333 ZNF334 ZNF335 ZNF337 ZNF33A ZNF33B ZNF34 ZNF341 ZNF343 ZNF345 ZNF346 ZNF347 ZNF35 ZNF350 ZNF354A ZNF354B ZNF354C ZNF358 ZNF362 ZNF365 ZNF366 ZNF367 ZNF37A ZNF382 ZNF383 ZNF384 ZNF385A ZNF385B ZNF385C ZNF385D ZNF391 ZNF394 ZNF395 ZNF396 ZNF397 ZNF398 ZNF404 ZNF407 ZNF408 ZNF41 ZNF410 ZNF414 ZNF415 ZNF416 ZNF417 ZNF418 ZNF419 ZNF420 ZNF423 ZNF425 ZNF426 ZNF428 ZNF429 ZNF43 ZNF430 ZNF431 ZNF432 ZNF433 ZNF436 ZNF438 ZNF439 ZNF44 ZNF440 ZNF441 ZNF442 ZNF443 ZNF444 ZNF445 ZNF446 ZNF449 ZNF45 ZNF451 ZNF454 ZNF460 ZNF461 ZNF462 ZNF467 ZNF468 ZNF469 ZNF470 ZNF471 ZNF473 ZNF474 ZNF479 ZNF48 ZNF480 ZNF483 ZNF484 ZNF485 ZNF486 ZNF487 ZNF488 ZNF490 ZNF491 ZNF492 ZNF493 ZNF496 ZNF497 ZNF500 ZNF501 ZNF502 ZNF503 ZNF506 ZNF507 ZNF510 ZNF511 ZNF512 ZNF512B ZNF513 ZNF514 ZNF516 ZNF517 ZNF518A ZNF518B ZNF519 ZNF521 ZNF524 ZNF525 ZNF526 ZNF527 ZNF528 ZNF529 ZNF530 ZNF532 ZNF534 ZNF536 ZNF540 ZNF541 ZNF543 ZNF544 ZNF546 ZNF547 ZNF548 ZNF549 ZNF550 ZNF551 ZNF552 ZNF554 ZNF555 ZNF556 ZNF557 ZNF558 ZNF559 ZNF560 ZNF561 ZNF562 ZNF563 ZNF564 ZNF565 ZNF566 ZNF567 ZNF568 ZNF569 ZNF57 ZNF570 ZNF571 ZNF572 ZNF573 ZNF574 ZNF575 ZNF576 ZNF577 ZNF578 ZNF579 ZNF580 ZNF581 ZNF582 ZNF583 ZNF584 ZNF585A ZNF585B ZNF586 ZNF587 ZNF587B ZNF589 ZNF592 ZNF594 ZNF595 ZNF596 ZNF597 ZNF598 ZNF599 ZNF600 ZNF605 ZNF606 ZNF607 ZNF608 ZNF609 ZNF610 ZNF611 ZNF613 ZNF614 ZNF615 ZNF616 ZNF618 ZNF619 ZNF620 ZNF621 ZNF623 ZNF624 ZNF625 ZNF626 ZNF627 ZNF628 ZNF629 ZNF630 ZNF639 ZNF641 ZNF644 ZNF646 ZNF648 ZNF649 ZNF652 ZNF653 ZNF654 ZNF655 ZNF658 ZNF66 ZNF660 ZNF662 ZNF664 ZNF665 ZNF667 ZNF668 ZNF669 ZNF670 ZNF671 ZNF672 ZNF674 ZNF675 ZNF676 ZNF677 ZNF678 ZNF679 ZNF680 ZNF681 ZNF682 ZNF683 ZNF684 ZNF687 ZNF688 ZNF689 ZNF69 ZNF691 ZNF692 ZNF695 ZNF696 ZNF697 ZNF699 ZNF7 ZNF70 ZNF700 ZNF701 ZNF703 ZNF704 ZNF705A ZNF705B ZNF705D ZNF705G ZNF706 ZNF707 ZNF708 ZNF709 ZNF71 ZNF710 ZNF711 ZNF713 ZNF714 ZNF716 ZNF717 ZNF718 ZNF721 ZNF724 ZNF726 ZNF727 ZNF728 ZNF729 ZNF730 ZNF732 ZNF735 ZNF736 ZNF737 ZNF74 ZNF740 ZNF746 ZNF747 ZNF749 ZNF750 ZNF75A ZNF75D ZNF76 ZNF761 ZNF763 ZNF764 ZNF765 ZNF766 ZNF768 ZNF77 ZNF770 ZNF771 ZNF772 ZNF773 ZNF774 ZNF775 ZNF776 ZNF777 ZNF778 ZNF780A ZNF780B ZNF782 ZNF783 ZNF784 ZNF785 ZNF786 ZNF787 ZNF789 ZNF79 ZNF790 ZNF791 ZNF792 ZNF793 ZNF799 ZNF8 ZNF80 ZNF800 ZNF804A ZNF804B ZNF805 ZNF808 ZNF81 ZNF813 ZNF814 ZNF816 ZNF821 ZNF823 ZNF827 ZNF829 ZNF83 ZNF830 ZNF831 ZNF835 ZNF836 ZNF837 ZNF84 ZNF841 ZNF843 ZNF844 ZNF845 ZNF846 ZNF85 ZNF850 ZNF852 ZNF853 ZNF860 ZNF865 ZNF875 ZNF878 ZNF879 ZNF880 ZNF883 ZNF888 ZNF891 ZNF90 ZNF91 ZNF92 ZNF93 ZNF98 ZNF99 ZSCAN1 ZSCAN10 ZSCAN12 ZSCAN16 ZSCAN18 ZSCAN2 ZSCAN20 ZSCAN21 ZSCAN22 ZSCAN23 ZSCAN25 ZSCAN26 ZSCAN29 ZSCAN30 ZSCAN31 ZSCAN32 ZSCAN4 ZSCAN5A ZSCAN5B ZSCAN5C ZSCAN9 ZUP1 ZXDA ZXDB ZXDC ZZZ3

Column: 12885_2024_12399_MOESM10_ESM.xlsx-Sheet_1-Gene
Genes (1051): A1BG A2M AAAS AARS1 ABCB1 ABCB7 ABCD3 ABCE1 ABCF1 ABCF2 ACACA ACAD9 ACADSB ACADVL ACAT1 ACLY ACO2 ACOT7 ACOT9 ACSL3 ACSL4 ACSS2 ACTC1 ACTG1 ACTG2 ACTN1 ACTN4 ACTR1A ACTR1B ACTR2 ACTR3 ADAR ADD1 ADH5 ADNP ADRM1 ADSL AFAP1 AFG3L2 AFP AGPS AGRN AHCY AHNAK AHSA1 AHSG AIFM1 AIMP1 AIMP2 AK3 AKT2 ALDH16A1 ALDH18A1 ALDOA ALG8 ANXA1 ANXA11 ANXA3 ANXA5 ANXA7 AP1B1 AP1G1 AP1M1 AP1M2 AP2A1 AP2A2 AP2M1 AP3B1 APEH APOOL APRT AQR ARCN1 ARF4 ARFGEF1 ARG1 ARHGAP1 ARHGAP29 ARHGDIA ARHGEF16 ARHGEF2 ARL6IP5 ARPC1B ARPC2 ARPC3 ARPC4 ASMTL ASNS ASS1 ATAD3A ATIC ATL3 ATP1A1 ATP2A2 ATP2B1 ATP5F1A ATP5F1B ATP5F1C ATP5MG ATP5PO ATP6V1A ATP6V1B2 ATP6V1C1 ATP6V1H ATR ATRIP BAZ1B BLK BLTP3A BLVRA BPIFA1 BPIFB1 BPTF BUB3 C1R C3 C4A C4B C5 CA2 CAD CALR CAND1 CANX CAPN1 CAPN2 CAPN5 CASP14 CASP8 CBR1 CCAR2 CCT2 CCT3 CCT4 CCT5 CCT6A CCT7 CCT8 CD47 CDC42 CDC42BPB CDC5L CDK4 CDK6 CDO1 CDR2 CDR2L CERS2 CFL1 CHCHD3 CHD4 CHTOP CIP2A CKAP5 CLIC1 CLIC4 CLIC5 CLPTM1 CLPX CLTC CLTCL1 CLU CNDP2 CNN3 CNOT1 COL18A1 COPA COPB1 COPB2 COPG1 COPG2 CORO1A CORO1B CORO1C CP CPNE1 CPSF1 CPT1A CSE1L CSNK2A1 CST4 CSTF1 CTBP2 CTNNB1 CTNND1 CTPS1 CUL1 CUL4B CYFIP1 DAP3 DARS1 DARS2 DCAF7 DCD DCK DCTN1 DCXR DDOST DDX1 DDX17 DDX18 DDX19B DDX21 DDX27 DDX39B DDX3X DDX42 DDX46 DDX5 DDX50 DDX6 DHCR24 DHCR7 DHX15 DHX29 DHX30 DHX36 DHX57 DHX9 DIAPH1 DIP2A DLD DLST DMBT1 DNAJA2 DNAJC10 DNAJC11 DNAJC13 DNM1L DNM2 DPM1 DPP3 DRG1 DSC1 DSG1 DSP DSTN DTX3L DTYMK DYNC1H1 DYNC1I2 DYNC1LI1 DYNC1LI2 ECH1 ECHS1 ECPAS EDC4 EEF1D EEF2 EEFSEC EFTUD2 EGFR EHD3 EIF2A EIF2AK2 EIF2B1 EIF2B4 EIF2S1 EIF2S2 EIF2S3 EIF3A EIF3B EIF3C EIF3D EIF3E EIF3F EIF3I EIF3K EIF3L EIF3M EIF4A3 EIF4G1 EIF4G2 EIF6 ELAVL1 ELMOD2 ELP1 EMC1 EMD ENO1 ENO2 EPCAM EPHA2 EPPK1 EPRS1 EPS8L2 ERAP1 ERC1 ERGIC3 ERLIN1 ERMP1 ERP44 ESYT1 ESYT2 ETF1 EXOC2 EXOC3L4 EXOC4 EZR F10 F2 FAM120A FAR1 FARSA FARSB FASN FASTKD4 FAU FBL FDFT1 FDPS FDXR FEN1 FERMT2 FGB FGG FH FLG FLG2 FLII FLNA FLNB FN1 FOCAD FSCN1 FTSJ3 FUBP3 FUS FXR2 G3BP1 G6PD GALK1 GANAB GAPVD1 GART GATAD2B GBE1 GBP2 GCN1 GDI1 GFM1 GFPT1 GFUS GIT1 GLUD1 GMPS GNAI2 GNAI3 GNAS GNB1 GNB2 GNL1 GOT1 GOT2 GPAA1 GPD2 GPI GPS1 GPX3 GPX5 GSK3B GSN GSTK1 GSTP1 GTF2I GTF3C4 GTPBP1 GTPBP4 H1-2 H1-8 H2AZ2 H2BC18 H4C8 HABP2 HACD3 HACL2 HADHA HADHB HBA2 HBB HBE1 HCFC1 HDAC1 HDLBP HEATR1 HGF HID1 HIP1R HK1 HK2 HKDC1 HLA-B HLTF HM13 HMGCS1 HNRNPA0 HNRNPA1 HNRNPA2B1 HNRNPA3 HNRNPAB HNRNPC HNRNPD HNRNPF HNRNPH1 HNRNPH2 HNRNPH3 HNRNPK HNRNPL HNRNPM HNRNPU HNRNPUL2 HP HRG HRNR HSD17B10 HSD17B12 HSDL2 HSP90B1 HSPA1B HSPA4 HSPA4L HSPA5 HSPA8 HSPA9 HSPB1 HSPD1 HSPH1 HUWE1 HYOU1 IARS1 IARS2 IDH1 IGF2BP2 IGF2BP3 ILF2 ILF3 IMMT IMPDH2 INPPL1 IPO4 IPO5 IPO7 IPO9 IQGAP1 ITIH2 ITIH3 ITPR2 JUP KARS1 KIAA1671 KIF1C KIF2A KIF4A KIF5B KPLCE KPNA1 KPNA2 KPNA5 KPNB1 KRABD2 KRT13 KRT37 KRT4 KRT6A KRT73 KRT78 KRT80 KYAT3 L2HGDH LACRT LARS1 LAS1L LBR LCN1 LCN15 LENG9 LGALS3BP LLGL2 LMCD1 LMNA LMNB1 LMNB2 LONP1 LRBA LRPPRC LRRC40 LRRC47 LSS LTA4H LTF LUC7L2 LUM LYN LYZ MAD2L1 MAGED2 MAP2K1 MAP2K2 MAP4 MASP1 MAT2A MATR3 MBOAT7 MCCC1 MCCC2 MCM2 MCM3 MCM4 MCM5 MCM6 MCM7 MCU MDH1 MDH2 MDK MFN1 MISP MKI67 MMS19 MOCS3 MON2 MOV10 MRPL44 MRPS22 MSH2 MSH5 MSH6 MSN MT-ATP6 MT-CO2 MTA2 MTHFD1 MTHFD1L MTHFD2 MTOR MTREX MUC16 MUC5AC MYADM MYBBP1A MYEF2 MYH1 MYH10 MYH14 MYH9 MYO10 MYO1B MYO1C MYO5B MYO6 MYOF NAA15 NAA25 NAE1 NAGK NAMPT NAT10 NCAPD2 NCAPG NCAPH NCKAP1 NCLN NDUFA10 NDUFA13 NDUFS1 NDUFV1 NELFB NEMF NF1 NIBAN2 NIPSNAP1 NMD3 NOC2L NOL6 NOLC1 NONO NOP2 NOP56 NOP58 NPEPPS NRDC NSDHL NSF NSUN2 NTPCR NUCLEOLIN NUMA1 NUP107 NUP133 NUP155 NUP160 NUP188 NUP205 NUP210 NUP214 NUP85 NUP93 NUP98 NXF1 OAT OGA OLA1 OPA1 OPHN1 OTUB1 OXCT1 P4HB PA2G4 PABPC1 PABPC4 PAFAH1B1 PAICS PAK2 PAK4 PANK4 PARD6B PARP1 PARP14 PARP9 PCBP1 PCBP2 PCK2 PCLO PCNA PDCD11 PDCD6IP PDGFRB PDHB PDIA3 PDIA4 PDIA6 PDS5A PELP1 PES1 PFKL PFKM PFN1 PFN2 PGAM5 PGD PGK1 PGLS PGM1 PGM2 PGM2L1 PGM3 PHB1 PIGR PIK3C2A PIK3R4 PIP PIPOX PKP2 PKP3 PLAA PLD3 PLEC PLG PMPCB PNP POFUT1 POLD1 POLR2A POLR2B POLRMT PON1 POR POTEJ PPA1 PPFIBP1 PPL PPME1 PPP1CA PPP1CB PPP2R1A PPP2R5D PPP6C PRDX1 PRDX5 PRDX6 PRKAA1 PRKCI PRKDC PRMT1 PRMT5 PRPF19 PRPF3 PRPF31 PRPF4 PRPF40A PRPF6 PRPF8 PRPS2 PRSS3 PSAT1 PSMA1 PSMA3 PSMA4 PSMA5 PSMA6 PSMA7 PSMC1 PSMC2 PSMC3 PSMC4 PSMC5 PSMC6 PSMD1 PSMD11 PSMD12 PSMD13 PSMD2 PSMD3 PSMD5 PSMD6 PSPC1 PTBP1 PTGS1 PTK2 PTPN23 PTPN6 PUF60 PUM3 PWP2 PXDN PYCR1 PYCR2 PYGB PYGL PZP RAB11A RAB13 RAB1A RAB21 RAB3GAP2 RAB5C RAB7A RABGAP1 RAC2 RACK1 RAD50 RAF1 RALY RAN RANBP2 RANGAP1 RAPGEF3 RARS1 RBBP4 RBBP7 RBM12B RBM14 RBM15 RBM39 RBM47 RBMX RCC2 RDH11 RECQL RETSAT RFC2 RFC5 RHOC RIC8A RNF213 RNH1 RNPEP RO60 RPA1 RPA2 RPL10 RPL10A RPL11 RPL12 RPL13 RPL13A RPL15 RPL17 RPL18 RPL18A RPL19 RPL22 RPL23 RPL23A RPL24 RPL26 RPL26L1 RPL27 RPL28 RPL3 RPL30 RPL31 RPL32 RPL34 RPL35 RPL35A RPL36 RPL37A RPL38 RPL4 RPL5 RPL6 RPL7 RPL7A RPL8 RPL9 RPN1 RPN2 RPS10 RPS11 RPS12 RPS13 RPS14 RPS15 RPS15A RPS16 RPS17 RPS18 RPS19 RPS2 RPS20 RPS23 RPS24 RPS25 RPS27A RPS27L RPS3 RPS3A RPS4X RPS5 RPS6 RPS7 RPS8 RPS9 RPSA RRP12 RSF1 RSL1D1 RUVBL1 RUVBL2 S100A8 SAE1 SAFB SAMHD1 SAMM50 SAR1A SART3 SBDS SCAMP3 SCD5 SCGB1D1 SCRIB SCYL1 SEC16A SEC22B SEC23A SEC23B SEC24A SEC24C SEC61A1 SEPTIN7 SEPTIN9 SERPINB1 SERPINB6 SERPINC1 SERPIND1 SERPINF1 SERPINH1 SF3B1 SF3B3 SFPQ SFXN1 SGPL1 SHMT1 SHMT2 SLC16A1 SLC25A10 SLC25A11 SLC25A13 SLC25A3 SLC25A31 SLC25A5 SLC27A3 SLC3A2 SLC75A1 SLC7A5 SLK SMARCA1 SMARCA4 SMARCA5 SMC1A SMC2 SMC3 SMC4 SMCHD1 SMU1 SND1 SNRNP200 SNRNP70 SNRPA SNRPD2 SNX2 SON SPON1 SPTBN1 SPTBN2 SPTLC1 SRM SRP68 SRP72 SRPRA SRRT SRSF2 SRSF3 SRSF6 SRSF8 SSB SSBP1 SSR4 SSRP1 STAT1 STAT2 STAT3 STAU1 STRBP STT3A STT3B SUCLG1 SUMO1 SUMO4 SUN1 SUPT16H SUPT5H SURF4 SURF6 SYMPK SYNCRIP SYNE2 TALDO1 TARDBP TARS1 TBCD TBL1XR1 TBL2 TBL3 TCN1 TCOF1 TENM3 TF TFRC THBS1 THOC2 TIMM50 TKT TLN1 TM7SF2 TM9SF3 TMC4 TMEM33 TMPO TNFAIP2 TNPO1 TNPO3 TOMM70 TOP1 TOP2A TOP2B TOR1AIP2 TPI1 TPMT TRA2B TRAP1 TRHDE TRIM21 TRIM25 TRIM28 TRIP13 TRMT10C TRMT5 TTN TUBA1C TUBA4A TUBB2B TUBB4A TUBB6 TUBG1 TUFM TWF1 TWF2 U2AF1 UBA1 UBA2 UBA3 UBE2NL UBE2O UBE3A UBR4 UCHL1 UFL1 UGDH UGGT1 UGP2 UMPS UPF1 UQCRC1 UQCRC2 USO1 USP10 USP14 USP5 USP7 USP9X UTP20 UTS2 VARS1 VCL VCP VDAC2 VDAC3 VPS35 VPS45 VPS51 WARS1 WDHD1 WDR1 WDR11 WDR18 WDR36 WDR43 WDR44 WDR77 XPO1 XPO5 XPO7 XPOT XRCC5 XRCC6 XRN1 XRN2 YARS1 YBX1 YES1 YTHDF2 YWHAE YWHAG YWHAQ YWHAZ ZG16B ZMYM3 ZNF326 ZNF629
